Gene lists read by software from the paper's tables and supplementary files (Rummagene). Names were converted to human gene symbols, whatever the organism studied; row order is not kept.

Genes (10): BDNF CARTPT LEP LEPR MC4R NTRK2 PCSK1 POMC PPARG SIM1
Column: v1.xml-TABLE_1-Gene_symbol

Paper: PMC4073883
